Paper: PMC10291640
Source: Rummagene, which extracts columns of genes from supplementary tables. Genes are given as human symbols even where the study used another organism, and not in the table's order.

Column: jz3c01082_si_001.pdf-2-S17
Caption: jz3c01082_si_001.pdf
Genes (6): RPS18 RPS21 RPS23 RPS19 RPS20 RPS24
